Source: Rummagene, which extracts columns of genes from supplementary tables. Genes are given as human symbols even where the study used another organism, and not in the table's order.

Genes (12): BCL6, CCL2, CD163, CD19, CD3D, CD86, CD8A, FOXP3, GATA3, HLA-DPB1, KIR2DL1, STAT3
Column: fonc-11-719973.nxml--Gene_markers

Paper: PMC8591096
